Paper: PMC6172390
Gene lists read by software from the paper's tables and supplementary files (Rummagene). Names were converted to human gene symbols, whatever the organism studied; row order is not kept.

Column: mmr-18-05-4197.nxml--Seed
Caption: involved in a common BP (36). The characteristics of all clusters are illustrated in **Table VI**  Characteristics of 13 clusters in the protein-protein interaction network associated with membranous glomerulonephritisDLATIDH3GDHFRL1CTHPOLD1GCLMIARS–PAHNMNAT1DBHUROC1HIF1A
Genes (12): UROC1 IDH3G IARS1 DLAT HIF1A CTH GCLM NMNAT1 DHFR2 DBH PAH POLD1
